Paper: PMC10327488
Source: Rummagene, which extracts columns of genes from supplementary tables. Genes are given as human symbols even where the study used another organism, and not in the table's order.

Column: fcimb-13-1202138.pdf-15-Target_gene
Genes (14): BCKDHA, CCNE2, CDC42, H3-3B, IL32, MICB, NUCB2, RAB11A, RAB5C, SGSH, SNAP23, TRIM28, VAMP3, ZFP36L1
